Gene lists read by software from the paper's tables and supplementary files (Rummagene). Names were converted to human gene symbols, whatever the organism studied; row order is not kept.

Genes (102): LRRK2, CTCF, TENT5C, NRAS, ASXL2, U2AF1, TP53, IDH1, PDS5B, IDH2, GNA13, B2M, CDKN2A, IKZF3, SMC3, CEBPA, CHD2, ETV6, EZH2, NOTCH2, NF1, STAT5B, CARD11, SMC1A, ATRX, ETNK1, RPL11, EP300, PRPF40B, U2AF2, STAG2, BIRC3, JAK3, PTEN, WT1, DNMT3A, CBLB, PTPN11, MPL, KMT2A, KDM6A, IKZF1, PDSS2, GATA1, CUX1, SUZ12, BRCC3, STAT3, LTB, BCORL1, BCOR, IKZF2, PRPF8, EED, TRAF3, STAG1, TET2, ATM, VPS45, PHF6, RPS7, KRAS, SETD2, ASXL1, GNAS, GATA2, SF1, IRF4, SETDB1, GATA3, CSF1R, PIGA, XPO1, PPM1D, CBL, SF3A1, NOTCH1, LUC7L2, SH2B3, CREBBP, TERT, ZRSR2, RAD21, SETBP1, TNFAIP3, NPM1, BRAF, SRSF2, CSF3R, JAK1, PIGT, GNB1, FLT3, PHIP, MYD88, RIT1, DDX41, RUNX1, CALR, KIT, FANCL, CTC1
Column: crc-23-0093-s08.docx-0-Gene_Name
Caption: Phenotype (# phs000748.v6.p4) and their PB data were analyzed for mutations in CH-associated genes (**Supplementary Table S1**)  List of queried genes and variants to determine the presence of CH  Click here for additional data file

Genes (28): ETV6, EZH2, PIGT, SRSF2, TP53, PRPF40B, SETD2, NRAS, PPM1D, JAK2, KRAS, GNB1, JAK3, ATM, SF3B1, BCORL1, PRPF8, DNMT3A, BRAF, TNFAIP3, RAD21, TET2, U2AF1, PDS5B, NF1, TERT, ASXL1, TRAF3
Column: crc-23-0093-s10.docx-0-Gene
Caption: and B. Among all 986 patients, 99 patients (∼10%) harbored the 111 CH mutations (**Supplementary Table S3**)  List of 145 candidate mutations in the baseline samples classified as either CH, Tumor or Germline  Click here for additional data file

Genes (69): ALPK2, ASXL1, AZGP1, ARFRP1, ADNP, ACO1, APC, BCOR, ANK3, BRCA2, ATP1A1, BCR, AKT2, AURKA, BCL3, CDKN2A, ARID2, BCL11B, ARID1B, ALK, AR, AKAP9, BAP1, BMPR1A, BCL11A, BCL6, ATM, AXIN1, BIRC3, BCL9, BRD3, BRIP1, ABL1, ATF1, AXIN2, ARID5B, AXL, APOL2, BCL2, BCLAF1, ARID1A, ADGRB3, BHMT2, ARAF, ALKBH6, ATP2B3, ARNT, BCL10, AKT3, ASXL2, BCORL1, BLM, BRCA1, ACVR1B, AKT1, ATR, BTK, ATP5F1B, BCL2L2, ABL2, AJUBA, BUB1B, BABAM2, B2M, ATRX, ACVR2B, BARD1, AURKB, BRAF
Column: crc-23-0093-s09.docx-0-Genes_with_coding_exons_covered_n_540
Caption: sequencing, a bait panel of 568 genes was used, including pan-cancer and myeloid-associated genes (**Supplementary Table S2**)  List of genes in the targeted sequencing panel  Click here for additional data file

Genes (71): CRLF2, CCDC6, CCDC120, DDX5, CBL, CDKN1A, CARD11, DIAPH1, DDB2, CDK6, CREBBP, DAXX, COL5A3, CCNE1, CHEK1, CNBD1, CD79B, EGFR, CDK12, DEK, CDC73, CEP76, FUS, EWSR1, CD1D, DCC, CDK8, CEBPA, CCND2, CDK4, CUL4B, COL5A1, DNER, CDKN2B, CCND1, DDX3X, CREB1, ERG, CASP8, CBFB, CD70, CALR, DDR2, CAP2, CRKL, CTCF, CHEK2, CNKSR1, CTNNA1, CHD4, CDH11, CD79A, CUX1, DDIT3, CIC, CDKN2C, CHD8, CTNNB1, FBXW7, CDH1, CSF1R, COL1A1, CYLD, CCND3, CDC27, DIS3, DNAH12, CDKN1B, DICER1, DNMT1, CACNA1D
Column: crc-23-0093-s09.docx-0-Genes_with_coding_exons_covered_n_540_1

Genes (74): ERCC3, ERCC2, FGF23, FGFR2, DOT1L, FUBP1, EXT1, TENT5C, GNA13, FLT4, FLT3, FAT1, FOXQ1, FANCL, FLT1, MAML2, GATA2, FGFR1, JAK2, EZR, HMGA2, EPHA3, FANCA, FGFR3, GID4, EIF2S2, ETS1, ERCC5, FOXA1, FOXO3, GATA3, FGF3, EP300, FANCD2, EPHA5, ETV4, FOXP1, FOXL2, ELF3, FANCE, EPHB1, EXT2, FGFR4, FLG, ERG, FOXO1, CIMIP2A, FRMD7, FLCN, GATA1, FGF10, ESR1, FANCG, EPHA2, FANCF, FGF19, FGF14, GNA11, EML4, EZH2, FH, FANCC, ERCC4, ERBB3, FLI1, ERBB4, FHIT, EZH1, FGF6, ETV1, EPHB4, ERBB2, FGF4, FGFBP1
Column: crc-23-0093-s09.docx-0-Genes_with_coding_exons_covered_n_540_2

Genes (70): IL7R, HRAS, HMGA2, H4C5, H3-3A, KDM5A, JUN, KDM6A, GPC3, ADGRA2, IGF1R, KLHL6, KIT, HLF, KCNJ5, GUSB, GNB1, PDGFRA, KAT6A, KLF6, ING4, INPPL1, IGF2R, JAK1, HGF, IKBKE, IKZF1, GNAS, IDH2, GSK3B, GRIN2A, H1-4, IRF4, GOT1, IL6ST, PTEN, HOOK3, NF1, KLF4, ITGB7, HSP90AB1, JAK2, KLHL8, PDGFB, INTS12, GNAQ, IL2, IPO7, H3C2, JAK3, IRS2, KDM5C, KDR, NTRK1, ITPKB, GNPTAB, IDH1, IL21R, KRAS, GPS2, ING1, IRF6, ITGB3, HLA-A, KEAP1, HNF1A, KEL, H3-3B, INHBA, HLA-B
Column: crc-23-0093-s09.docx-0-Genes_with_coding_exons_covered_n_540_3

Genes (73): MYD88, NRAS, MTOR, MPO, MED23, NKX2-1, MSH6, MAML2, MET, RB1, MUC1, MEN1, NCOA2, MUTYH, LTF, MAP2K2, MSH2, NBPF1, MYH11, NOTCH2, NPM1, MDM4, LMO1, MYC, MUC17, MAP2K4, NFKB1, NIN, PLAG1, MGA, MRE11, MYCN, NCOR1, NCOA1, MYB, MED12, MALT1, MORC4, PTPRD, NOTCH1, MYOCD, MITF, MBD1, MICAL2, MXRA5, MDM2, MAP2K1, MCL1, MLH1, MAP4K3, NFKBIA, MAFB, MYCL, LIFR, NFKB2, MN1, LPP, MAP3K1, MLLT10, NFE2L2, NCOA4, LCK, MEF2B, MAF, LRP1B, LCTL, RARA, NF2, MPL, SMAD4, NCOA3, MYH9, RET
Column: crc-23-0093-s09.docx-0-Genes_with_coding_exons_covered_n_540_4

Genes (74): OMA1, POU5F1, NTN4, NTRK1, PBX1, TENT4B, NUP98, PMS1, PRKAR1A, POU2F2, PTCH1, PLAG1, PHLPP2, PHOX2B, ODAM, PIM1, PHF6, PIK3R2, POT1, RAB40A, RSPO3, PAX3, QKI, PPARG, PPM1D, TRAF3, PIK3CG, NSD1, PTCH2, RAD21, PBRM1, PDK1, POU2AF1, PDAP1, PRDM1, NUP214, PTPN11, RAD50, PDGFRA, STAG2, PER1, NUP93, PDSS2, PCBP1, NUMA1, OR4A16, PALB2, TP53, PREX2, PAK3, PRKDC, PAX8, PDGFB, PDCD2L, PIK3CA, PMS2, PLCG2, PML, PDE4DIP, PPP2R1A, PPP6C, NTRK3, OR52N1, PAX5, PIK3R1, NTRK2, PDGFRB, POLE, RAC1, RSPO2, ROS1, PAX7, OTUD7A, NUP210L
Column: crc-23-0093-s09.docx-0-Genes_with_coding_exons_covered_n_540_5

Genes (71): SSX1, SDHC, SIRT4, RHEB, RSBN1L, STAT3, SMARCB1, SOX11, RPL5, SPEN, RUNX1, SDHD, SLC44A3, SETD2, RPS15, SDHA, TFE3, SMAD3, SETBP1, RNASEL, RICTOR, SS18, RNF43, SOX9, SLC4A5, ROS1, SMC1A, SNX25, RAD51, SOCS1, RBM10, SMO, SEPTIN4, RXRA, RPS2, TSC1, SMAD2, VHL, SRSF2, RECQL4, TSC2, SGK1, SOS1, RARA, SOX2, SETDB1, SDHB, RASA1, RET, SMARCA4, RPTOR, REL, RAF1, SRC, TCF3, SBDS, SPOP, RALGDS, RIT1, SACS, RHOA, SERPINB13, RPS6KA2, SELP, SLC1A3, SOX10, SOX17, SEPTIN12, SKP2, SMC3, SLC26A3
Column: crc-23-0093-s09.docx-0-Genes_with_coding_exons_covered_n_540_6

Genes (66): TRIM23, ELOC, WT1, ZNF750, TIMM17A, TSHR, XIRP2, TBX3, ZNF217, TCF12, ZFHX3, TRRAP, WRN, ZNF471, TBL1XR1, SUFU, ZNF384, TRIP11, TNFRSF14, ZRANB3, TNF, TAL1, TCP11L2, CCN6, STX2, TRIM33, TOP1, TFE3, TCF7L2, ZNF521, XPO1, STK11, STAT4, TXNDC8, TCL1A, XPC, TDRD10, TP53BP1, ZNF483, TAP1, TTLL9, TMPRSS2, TLX1, SYK, TBC1D12, TIMP3, TRIM24, TPR, NSD2, U2AF1, WASF3, WHR1, ZNF703, ZNF180, TRAF7, TCF3, TGFBR2, TNFAIP3, WAS, XPA, TPX2, UBR5, ZNF620, THBS1, TET2, STAT5B
Column: crc-23-0093-s09.docx-0-Genes_with_coding_exons_covered_n_540_7

Genes (7): NF1, SF3B1, TET2, SRSF2, ASXL1, DNMT3A, GATA1
Column: crc-23-0093-s13.docx-0-Time_Point_2
Caption: of 13/52, 25% with a median age of 67 years for all 52 patients (**Supplementary Table S6**)  Temporal changes in CH clones in 13 patients with sequential samples  Click here for additional data file

Genes (10): TET2, NF1, DNMT3A, TP53, RAD21, SF3B1, GATA1, NRAS, U2AF1, ASXL1
Column: crc-23-0093-s12.docx-0-Gene
Caption: treatment, we analyzed serial samples in 52 patients (36 transplant and 16 non-transplant patients; **Supplementary Table S5**)  List of mutations classified as CH in the sequential samples  Click here for additional data file

Paper: PMC10730502
